Paper: PMC5663969
Gene lists read by software from the paper's tables and supplementary files (Rummagene). Names were converted to human gene symbols, whatever the organism studied; row order is not kept.

Column: 41598_2017_14264_MOESM4_ESM.xlsx-circRNAs-Gene
Caption: events that were confirmed by at least two reads, we found a total of 8**3**  Supplementary Table 3
Genes (73): ABHD2 AKAP10 AKT3 ANKRD13C APLF ARL13B ASAP1 CAMK1D CCDC91 CHD9 CORO1C CSNK1G3 DAP3 DBP DGKE DHDDS DIPK2A DNAJC3 DNM3 DTNB EEA1 EIF3D ELK4 ERBIN FGD4 FGGY GSDMB GUCY1B1 HNRNPM IKZF1 IRAK3 MARK4 MYO1F N4BP2L2 NFKB1 NIPSNAP2 OPHN1 PER3 PI4KA PICALM PIP4K2A PLEK PPP1CB PRRC2B PTK2 QTGAL RAB6A RAI14 RBM23 SHANK3 SHPRH SMARCA5 SNX6 SP1 SRP54 SWT1 SYMPK TIMMDC1 TMEM164 TNFRSF11A TNPO3 TOP3A TPR TRIM33 TRPM7 TSPAN15 UBAP2 UBXN7 VAPB VCL WDPCP YY1AP1 ZNF148
